Gene lists read by software from the paper's tables and supplementary files (Rummagene). Names were converted to human gene symbols, whatever the organism studied; row order is not kept.

Genes (19): GAPDH ATG7 BMP2 IL18 CD86 NOS3 ATG5 VEGFA RUNX2 CTSK MAP1LC3B TRAP MRC1 IL10 TNFRSF11B MAP1LC3A BGLAP ANGPT1 CD163
Column: Table_1.docx-0-Genes
Caption: BMP-2 were also detected via RT-qPCR. The primer sequences for RT-qPCR are listed in **Supplementary Table 1**  Primer sequences for RT-qPCR  Click here for additional data file

Paper: PMC8417371
